Paper: PMC4517526
Gene lists read by software from the paper's tables and supplementary files (Rummagene). Names were converted to human gene symbols, whatever the organism studied; row order is not kept.

Column: 12967_2015_613_MOESM1_ESM.docx-0-GAPDH
Genes (10): CCL2, CD14, CXCL10, CXCL12, CXCL9, CXCR3, IL10, IL6, TBX21, VEGFA
